Paper: PMC6293490
Source: Rummagene, which extracts columns of genes from supplementary tables. Genes are given as human symbols even where the study used another organism, and not in the table's order.

Column: 12918_2018_637_MOESM1_ESM.xlsx-Invasive_Specfic-IDs
Caption: tissue sampes for six lung cancer patients were collected from Gene Expression Omnibus (GSE52248) [**1**]  Figure S1. The hierarchical clustering of the 18 normal (blue), AIS (orange), and invasive samples (purple) based on gene expression. (XLSX 50 kb)
Genes (51): ADGRL3, CXCL5, SCGB3A1, MRAP2, KCNE1, TRIM9, MYZAP, SLC6A1, MGAT4C, HNF4A, ANXA8L1, ANKRD1, FCRL4, NRG3, GRM2, ADAM33, PTPRQ, ADGRG3, GPIHBP1, C8B, DES, PI16, OR2D2, MFRP, AGER, SCUBE1, CYP4F3, CTNNA3, RAB3B, HBA2, APOBEC3A, FCN3, STXBP6, GTSE1, SLC19A3, SCN3A, TTPA, COL22A1, CA4, TRPM6, GRIK4, RP1L1, FCGR3B, CES3, BTNL8, ATP12A, AZGP1, TENM2, SLC6A4, MYEOV, SYDE1

Column: 12918_2018_637_MOESM1_ESM.xlsx-Invasive_Specfic-Names
Genes (53): NRG3, GRM2, MGAT4C, AGER, TENM2, MFRP, RAB3B, C8B, BTNL8, GTSE1, CYP4F3, DES, SCGB3A1, HNF4A, SCN3A, SLC19A3, AZGP1, TRPM6, GRIK4, ADGRG3, CA4, ATP12A, SLC6A1, CES3, MYEOV, FCRL4, CXCL5, OR2D2, ADGRL3, GPIHBP1, KCNE1, TTLL11, SCUBE1, FCN3, ADAM33, MRAP2, CTNNA3, SERPINA3, STXBP6, ANXA8L1, PI16, COL22A1, PTPRQ, APOBEC3A, FCGR3B, ANKRD1, SYDE1, TTPA, SLC6A4, HBA2, MYZAP, RP1L1, TRIM9

Column: 12918_2018_637_MOESM6_ESM.xlsx-Sheet1-Seed_Gene
Caption: subnetwork that was associated with each of the seed genes (Methods). Nineteen (31.1% of **6**)  Table S3. The enriched pathways of the 19 core subnetworks. (XLSX 38 kb)
Genes (19): AGER, TRPM6, RP1L1, CTNNA3, HNF4A, GTSE1, ATP12A, MFRP, CYP4F3, KCNE1, TRIM9, C8B, SYDE1, AZGP1, ANKRD1, TTPA, RAB3B, SLC6A1, CES3
